Paper: PMC13773794
Gene lists read by software from the paper's tables and supplementary files (Rummagene). Names were converted to human gene symbols, whatever the organism studied; row order is not kept.

Column: Table_1.XLSX-S7_Regulons-Unnamed_1
Genes (104): AMD1, ANGPT2, ASNS, ATF3, ATG13, BAX, BBC3, BCL2, BCL2L11, BDNF, BNIP3, CAT, CCND1, CDK4, CDKN1A, CDKN1B, CRELD2, DDIT3, DERL1, DNAJB11, DRAM1, EDEM1, EEF2K, EGLN3, EIF2B1, EIF2B5, EIF4B, EIF4E, EIF4EBP1, EIF4EBP2, EPO, ERO1A, FOS, FTH1, G6PC1, G6PD, GADD45A, GCLC, GCLM, HERPUD1, HIF1A, HK2, HMOX1, HSPA5, HYOU1, IGFBP1, JUN, LDHA, MANF, MCL1, MCM2, MCM5, MDM2, MTHFD2, MYC, NOS1, NPM1, NQO1, NR4A1, NUCLEOLIN, ODC1, P4HB, PABPC1, PCK1, PCNA, PDCD4, PDIA4, PDIA6, PHGDH, PIM1, PKM, PPARGC1A, PRDX1, PSAT1, PTEN, PTGS2, RB1, RPL11, RPL5, RPS14, RPS6, RPS6KB1, RPTOR, SEC61A1, SEC62, SESN1, SESN2, SIRT1, SLC2A1, SLC7A11, SOCS1, SOCS3, SOD2, SRM, SRXN1, TIGAR, TP53, TRIB3, TWIST1, TXNRD1, ULK1, VEGFA, WARS1, XBP1

Column: Table_1.XLSX-S10_SelectedGenes-Unnamed_1
Genes (10): ARID3C, ATF6, HSPA5, MYC, RPL11, RPL23, RPS3, SEC62, SLC6A4, TFAM
